Source: Rummagene, which extracts columns of genes from supplementary tables. Genes are given as human symbols even where the study used another organism, and not in the table's order.

Genes (121): ACER1, ACER2, ACOT1, ACOT2, ACOT4, ACOT7, ACOT8, ACY1, ACY3, ACYP1, ACYP2, ALOX12, ALOX12B, ALOX15, ALOX15B, ALOX5, ASAH1, ASAH2, ASAH2B, ASPA, ASPG, BAAT, BCHE, CEL, CES1, CES2, CES3, CES5A, CLC, CPT1B, CYP19A1, CYP1A1, CYP1A2, CYP1B1, CYP2A13, CYP2A6, CYP2A7, CYP2B6, CYP2C18, CYP2C19, CYP2C8, CYP2C9, CYP2D6, CYP2E1, CYP2F1, CYP2J2, CYP2S1, CYP3A4, CYP3A43, CYP3A5, CYP3A7, CYP4A11, CYP4A22, CYP4B1, CYP4F11, CYP4F2, CYP4F22, CYP4F3, CYP4F8, CYP4X1, CYP4Z1, ENPP2, FAAH, FAAH2, FASN, HIPK1, LCAT, LGALS13, LIPC, LIPE, LIPF, LIPG, LPCAT1, LPCAT2, LPCAT3, LPL, LYPLA1, LYPLA2, OXER1, PAFAH1B2, PAFAH1B3, PAFAH2, PLA2G10, PLA2G12A, PLA2G12B, PLA2G15, PLA2G1B, PLA2G2A, PLA2G2D, PLA2G2E, PLA2G2F, PLA2G3, PLA2G4A, PLA2G4B, PLA2G4C, PLA2G4D, PLA2G4E, PLA2G4F, PLA2G5, PLA2G6, PLA2G7, PLAAT3, PLB1, PLIN2, PNLIP, PNLIPRP1, PNLIPRP2, PNLIPRP3, PNPLA2, PNPLA3, PNPLA4, PNPLA6, PNPLA8, PPARG, PTGS1, PTGS2, SLC27A1, SLC27A3, SLC27A4, SLC27A6, SLCO2A1
Column: Table2.XLSX-Proteins-Gene_Name
Caption: Supplementary Material. The detailed information of Proteins and Pathways are shown in Supplementary Table **2**  Proteins and KEGG Pathways list  Click here for additional data file

Paper: PMC5702651
